Gene lists read by software from the paper's tables and supplementary files (Rummagene). Names were converted to human gene symbols, whatever the organism studied; row order is not kept.

Genes (24): AFF4, BRD3, BRD4, CTCF, EP300, ESR1, ESRRA, FOXA1, GATA3, HDAC2, JMJD6, MED12, MEN1, MYC, NCOA3, NFRKB, NRIP1, POLR2A, RBP2, SUZ12, TAF1, TEAD4, YAP1, ZNF143
Column: dsad026_suppl_supplementary_datas_1.xlsx-Sheet1-ChIP

Paper: PMC11389749
